Gene lists read by software from the paper's tables and supplementary files (Rummagene). Names were converted to human gene symbols, whatever the organism studied; row order is not kept.

Genes (6): KLF15 KLF4 GATA4 ESR2 NKX2-2 TEAD1
Column: 12864_2025_Article_11232.nxml-Table_1-Motif

Genes (436): EHBP1L1 GMCL1 ADGRD1 LAMB2 EVX1 ANKS1A PDLIM5 NHLH2 HHIPL1 TBX5 ARHGEF4 FAM13B ARHGAP10 KAZN MERTK PPP1CC SVEP1 CXCL12 PCSK7 CAND2 ZNF462 KRT8 CDK6 PITX2 GJA5 CEP68 MAT2A PHLDA1 ADGRL1 GJD2 MAD2L1 TFDP2 DNAH10 SYNPO2L SLC38A12 SRRT TBC1D4 FES NAA25 MOB3B CDKN1A KCNJ5 SCARB1 BTG1 RBFOX1 GID4 MYH6 ZC3HC1 CD46 SUN1 NDUFA11 KCNQ1 KLF4 TDRD15 GPM6A GOSR2 LRIG1 PLCB2 NCKIPSD MAML3 CARF ATXN1 FBRSL1 KCNE2 BMAL1 RSPH6A ME3 ARMH3 BACE1 ABHD2 TRIM5 DAB2IP GATA4 JCAD REEP1 SHROOM3 RBM20 DCP1A KCNMA1 KCNH2 PPFIA4 LRP1 LPL LMCD1 MAPT RNF13 PLG ATP2B1 CELSR2 DOCK9 GIGYF2 MAD1L1 SLC44A3 CPNE8 HSF2 PPIL1 IRX4 MACROD2 ADAMTS7 SNX16 FOXP2 NEBL GPSM1 SH3GL2 RPUSD4 BAG3 PRIM2 SRFBP1 KCNE1 DCLK2 OASL MYOCD AHDC1 ATXN2 CAV1 GPC5 NDUFAF6 KCND3 FGF5 SCMH1 PKP2 CASZ1 TRPA1 SNTG2 OR52E4 SH3PXD2A EIF4A3 NUCKS1 ACAD10 STN1 TCHP RASGEF1B KALRN PDZD2 HDDC2 SMAD7 FHL5 GUCY1A1 CMTM7 LRP1B TMTC1 SORT1 TMEM132D NOS3 HSPG2 REST DENND4C N4BP2L2 YTHDF3 USP34 FLT1 SYT10 WWP2 RBPMS ARHGAP26 OAS3 NEIL3 KLF12 LHX3 TUBA8 TRIB1 CTSG CGA IRX3 MORF4L1 COL6A3 PRDM16 UBE2Z REEP3 KCNK13 PLCG2 ASAH1 GLIS1 CETP NME7 RASGRF1 SASH1 PRSS12 IFRD1 ASIC2 IL6R NAV2 SNRPC FRMD4A MBD5 HBEGF P3H2 HMCN2 EHBP1 RFX4 NR3C1 CHRM2 IRF2BPL SLC25A26 TCF21 KDM1B FUT5 PAK2 PRKCA IPO9 CXCL8 BCHE CTTNBP2 AKAP6 PALMD DCLK1 SLC10A7 NEURL1 FN1 CREB5 USP3 ITGA1 CCR1 EDNRA XPO7 XXYLT1 MRAS KCNN2 CH25H CASQ2 IL6 GTF2I KLHL29 MC4R GMDS PKD1L3 PTK2 SERPINA1 SCN5A CUX2 RGS6 PLCL2 MYH7 PPP2R3A PHLDB2 SORL1 CCDC92 WT1 IL38 RHOA ZHX3 CUL4A MAPRE2 SYNPR HDAC9 MEX3C SCN10A ZFHX3 TTN CPNE5 BCAR1 NRP1 B3GNT7 DPF3 SHTN1 ARHGAP15 HIP1R UBE4B LRRC10 TSPAN14 IGF1R EPHA3 NOS1AP ARHGAP42 APOC1 HTRA1 XPO1 MIA3 GYPC STAG1 THADA UNC5C CDH13 SERPINH1 TNS1 BEST3 PDE1A TDRKH APOE NKX2-5 NDUFA12 ZNF438 MAGI3 FBXO32 HEY2 PITX1 FOXL1 HERC1 LPA ABCG2 SH2B3 ABO SYK GNB4 HDGFL1 POLR2A PSMB7 PITX3 PCSK9 LRIG3 CCDC63 CCDC141 VEGFA PDE11A C2 C1orf185 OTUD7A WDR7 KCNJ4 CD34 FLRT2 NEO1 RPL3L ACHE MRC1 CDC123 APOB CCM2 QKI PRRX1 FHIT MITF PHACTR1 ERBB4 WNT3 HECTD4 ZFPM2 ADAMTS12 KLHL3 WDR12 HCN4 ARHGEF26 MYO18B MIMS1 SERPINI1 HNF1A FTO TMEM106B PTPN11 ZPR1 CEP85L PLEKHG1 ZNF335 SLC35F1 GNA15 NAV1 DGKB TFPI SLC17A4 TOMM40 KIAA1755 CCDC97 OPN1SW AOPEP TMOD4 PLPP3 NACA BCL11B SLC38A3 FNDC3B SSPN LDLR ZNF831 CYP17A1 CSK SNRNP27 GNG11 SWAP70 ACTN4 CFL2 TBX20 BMP1 SLIT3 BCAS3 LIPA ACTR2 CAMK2D ARHGAP24 FRMD4B ADGRL3 CGNL1 COG5 ANGPTL4 SMG6 FGD5 UST ZPBP2 SPATS2L FEM1C CNTN5 ASGR2 MEPE ZNF77 MYOT FCHO1 PARVA SNRPD2 PECAM1 AKT3 ALPL SLC9B1 KIF3C TGFB1 ZNF652 KCNK5 WNT8A PDGFD RPS2 SMAD3 ZEB2 WDR1 LIPC GJA1 MECOM PAPPA YWHAQ PRICKLE1 LRMDA VPS33B OPCML HAND2 ALDH2 AGBL4 SYNE2 GCKR MOB2 NAT2 HFE ZNF343 FADS1 CENPW GOPC RASSF8 KCNN3 ARNT2 THRB
Column: 12864_2025_11232_MOESM3_ESM.xlsx-GWAS-catalog_CHD-SNPs_uniq-Unnamed_14

Genes (622): SPEN MEPE SYK KCNMA1 CRTC1 NCALD PDE10A GGCX CIT EXT1 SCN2B COL4A1 GUCY1A1 SORCS3 RPS2 SERPINH1 NDST2 SASH1 WDR1 CYTH1 KIF1B SYT2 SH3PXD2A LMX1A FRMD4A EBF2 FRMD4B NDUFA11 FBN2 AOPEP MFSD1 HIBADH MAPRE2 PHIP CACNB4 HSF2BP ATP2B1 PALM2AKAP2 KCNH2 CMIP TMEM255B INHBC PCM1 CTNNA3 ZNF292 SHISA6 IFT38 ARHGAP24 SRFBP1 SSPN PRDM6 MYOCD RGS10 ME3 KIAA1755 ZPR1 CASZ1 NT5C2 CDCA5 NPC1 DPF3 HERC1 CTSG HGFAC CCDC170 KRT8 NEO1 CPNE5 PHF13 BANK1 CRAMP1 GATA4 HCFC2 GNA15 ABCG8 LPL NOA1 WWP2 AVEN CPNE8 LAMB2 FGD5 ALDH2 CA5A CREB5 TMEM74 CCM2 ADRB1 CMTM7 UBE2Q2 ANGPTL4 LPA RAPGEF4 FN1 TCHP PHACTR1 KANK2 KDM2B CCDC62 RGS6 ZFAND2A IGF2BP1 NFASC CFAP161 KCNE1 PROM1 EHBP1 ENSA LAMC3 HOXC4 MXI1 MYH6 TULP4 MXD3 THRB MEX3C CUL4A TIMD4 ANTKMT PRKD1 PDE11A PDLIM5 ITPR2 ATXN1 ZMIZ1 RHOA SCAF1 SLC38A3 DOCK7 SLC7A1 TMEM106B SHROOM3 COL6A3 KPNA4 TNS3 HSD17B12 ADGRL3 SPOCK3 INSR ZFHX3 MYO9B SORBS1 IFRD1 DMAC2 C1orf21 MTHFR JPH2 SMG6 LHX3 PNPLA2 RAI1 FES IPO9 XXYLT1 RXRG NDUFAF6 SRARP KCNN3 UHRF1 APOLD1 RNF207 GID4 SLC9B1 LRRC63 NEBL PRKCE ADK SOX6 PCSK9 RPL22 FANCC CCDC141 RERE ARL15 HMCN2 MAGI3 DCBLD1 CDH13 CAND2 CFL2 PKD1L3 XPO7 HIVEP2 TERF2 PRDM16 DCLK2 FBRSL1 ARHGAP15 MACROD1 ZNF343 RUVBL1 PDZD2 AKR1A1 DCLRE1B TGFB1 ZDHHC18 ZNF831 MYEOV NMT1 PINX1 FGD6 IL38 HS1BP3 LMF1 ZCCHC7 PNMT PAK2 DCUN1D5 OPCML INPP5A KCNIP1 ZEB2 USP3 RORA HIPK2 CADPS2 KALRN ALPL WIPF1 WWOX NDUFA12 LIMA1 CHDH GLYATL3 USP36 GNB4 ASAH1 RAB1A PITX2 NRP1 ZNF268 SLC35F1 TOMM40 ADGRV1 NOS3 KDM1B APOE PLCB2 ERBB4 AKAP6 HIP1R NFKBIA POLR2B PLXNC1 AGBL4 FOXN3 ODAD2 SYT10 CHRM2 RFX4 SMCHD1 ADO ADH1B FBXO32 TBX5 UBE4B CYTH3 CAV1 CEP68 PALMD MYBPC3 ALK FTO PCCA KCNN2 KLHL3 ADCY9 ZHX3 PPFIA4 RASGRF1 DENND4C ZNF652 BEST3 SNTG2 LRMDA DLG2 MYO1C LRP1B TFPI RSPH6A SCN5A DNAJC18 CSK OR10AD1 N4BP2L2 BICC1 CYP17A1 ADARB2 NME7 YES1 INPP4B GSKIP STN1 BCAS3 VEPH1 KCNS3 ASXL3 ERI1 CELSR2 ACAD10 SPTBN1 SLC27A6 ANXA4 SLC22A3 LDLR IFITM2 ZNF689 KLF12 MERTK LIN54 USP34 MYH7 HHIPL1 CSMD1 NAA38 TBC1D19 HSPA12A MYH7B WRN CACNA1D TBX20 GPC5 SERPINI1 HCN4 BRAP BAG3 AHR YTHDF3 UBN1 SLC17A4 ANKS1B IGFBP1 ENPEP EXOG MITF ACTR2 SWAP70 CELSR1 REXO1 FNDC3B MICU2 WDR7 GFRA2 EDARADD IQCJ-SCHIP1 GMCL1 CD46 SMARCA4 SLC15A3 HEATR5B TENM3 SPON1 CDKN1A BICRA MIA3 GPSM1 MAML3 RBFOX1 DPYSL2 SRRT PLCE1 AHDC1 NAV2 FGF13 ABCG2 C1GALT1 OAS3 WDR12 SEPTIN9 SYMPK GMPR SMAD7 CORO2B EFCAB13 PKP2 LHFPL2 CALCR AP3D1 RBM20 BAHCC1 VDR PLCG2 CLCN6 JCAD ALPK1 NFIA HFE PKD1 CDKAL1 KCNJ5 PID1 MOB1B GIGYF2 SYNPO2L GYPC TUBA8 ACTN2 HECTD4 CACNB2 ALDH1A2 SCMH1 DNAJC12 REEP3 CCDC92 KCNJ4 PARVA C1QTNF4 NBEAL1 PRSS12 MPRIP MYO18B CD109 OASL TRIM5 NFATC2 GTF2I PDE1A ADGRD1 TMEM132D PKD2L1 NPR1 RASGEF1B KLHL29 ATL1 OTUD7A HBEGF BPTF RPS6 BMAL1 KAZN CXCL8 MCF2L SUN1 SLC38A12 IL6 CUX2 POM121C HRCT1 PPP1R12B ASIC2 DGKB FLT1 TANGO2 C22orf31 ZNF592 SOS2 FCHO1 SLC39A8 NAA25 NOS1AP C2 RFLNA EDNRA ALG9 DAB2IP FAM13B ZFPM2 PAPPA NUBPL GCKR UBASH3B GNG11 SOX5 DCLK1 LSP1 MORF4L1 NPNT FAF1 LIPI MAD1L1 PARP12 BANP CFDP1 PRKCA COX10 PHLDB2 PGPEP1 ABCF3 PAQR5 PTCHD1 FBXO28 CDHR3 NKAIN4 POLD1 ZPBP2 ADAMTSL1 AAGAB PROCR THADA PRRX1 ZNF77 SLIT3 POLR2A AXIN1 CCDC7 RGL3 NFATC1 MXD1 WNT8A NGB NCOA7 ATXN2 STIM1 PPP2R3A MGAT4C PLPP3 HLF AGO2 UNC5C CNTN5 ARHGAP42 LIPA ABHD17C DOCK6 GOSR2 SCARB1 MDGA1 LCORL FHL5 PKHD1 JMJD1C SLC2A9 RIC8B PCYT1A RBPMS BMP1 PPM1H SPTBN5 KIF3C GSDMB IFT46 RPL3L FUT2 NAT2 SCN10A TSPAN14 CASQ2 KLHDC8B MRAS FLNC ARHGAP26 DENND2B RHBDL2 HAND2 PDILT FOXP2 CEP85L AGT TNS1 ARHGAP10 GLIS1 OPRL1 GPM6A MEI1 DPEP1 GLYAT UNC13D GALR1 NHERF2 VPS33B TDRKH NUCKS1 SPATS2L CAMK2D REST CDK6 ZNF462 PLCB1 MECOM IL6R EHBP1L1 CCR3 SIRT1 LRIG1 ATG7 APOB LHFPL3 PLEKHG1 PTK2 PRKAG2 CCDC63 AKT3 SMAD3 STRN NCOR2 MIMS1 MLIP EPHA3 COL4A2 PECAM1 TMOD4 PAX2 P3H2 FILIP1 BLTP3A GJA5 SVEP1 CCDC148 NEURL1 ZC3HC1 ARMH3 CLCNKA DDX23 MBD5 GRID2IP STAG1 UPF3A MACROD2 C16orf95 PREX1 INPP5B SRGAP2C CUX1 KCND3 EYA4 TCF21 WNT2B NEDD4L EBF1 TTN IGF1R CABCOCO1
Column: 12864_2025_11232_MOESM3_ESM.xlsx-GWAS-catalog_CHD-SNPs_uniq-Unnamed_15

Genes (217): DPF3 VEGFA NEIL3 CASQ2 TIAL1 MEX3C PCNX1 GIPR SLC24A2 HERPUD1 OVOL1 RBBP6 ZNF592 UMPS SRRM1 FAM133B OPN1SW WIPF1 TOX PRSS8 LPA HVCN1 IGF2BP1 TACSTD2 ACAD10 SLC15A1 PAPPA LSM3 ZNF318 SORL1 GNGT1 COX5A TAF8 CDC123 CPNE5 IRX1 ELOVL3 ZPBP2 ZNF652 ARID5B MTRF1 TMEM273 KLF14 APOC1 MAIP1 CENPW STAT3 PAX7 TAS2R16 SMAD7 CCDC71L LRRC10 SETD4 KY MDFI E2F1 DNAJC12 ATG10 GIP KCNK13 CGA RSRC1 FEM1C CYP1A2 TREM2 ELFN1 EPHA3 NPR3 OR2A2 NYAP2 MARK3 PERM1 PRDM8 EDN3 WNT8A SMAD4 SLC25A46 CATSPER3 BANK1 DRD3 ERAP1 ADAM29 GUCY1A1 CTTNBP2 RAB1A LPL FOXC1 PFDN1 GNB4 UST ADAM17 ANKRD31 RYK BCAR1 CD34 YWHAE ARHGAP26 TLE3 HDDC2 INSR CLEC10A GMCL1 CYB5B NPC1L1 ZNF638 GRID1 FAM13B SDF2L1 MANBA ISG20 RAB23 FAM110B PDE4B TBX20 SEPTIN6 SSPN MN1 HEY2 ACHE FN1 PGP HEATR3 GALNT9 HBS1L TRIB1 CHRNB4 SLC10A7 OSM DYNC2H1 HNF4G GRIFIN QKI FOSL2 FAM131C FBXO46 CCDC136 NKX2-5 LTBP2 PTGES3 PSMB7 BSND GORAB MS4A12 XPO1 CPEB4 OLFML2B MEI4 CFAP43 B3GNT7 SKI FIGN HSPG2 PCM1 POLR2A IL36R SULF2 HTRA1 ERCC4 NRIP1 USP38 SANBR PRKAG3 CFL2 SYT2 SAYSD1 HCN4 MSL2 BEST3 SLC22A24 PITX2 IFT81 KCNMA1 CER1 ST3GAL5 NFATC1 NR3C1 HSPA4 SLC17A5 NEGR1 SAXO4 FGF9 DHX8 IQSEC1 CCR7 FBXL16 SESN3 GJA5 APOB ECHDC3 FBXO11 LMX1A GTF2B TDRD15 FOXL1 SMARCA4 YEATS4 CA10 ZFAT TMEM40 CAV2 HDAC9 ZFHX4 SLC35F1 WDR1 KCNN3 FUT5 TBC1D1 SYT10 AKR1B1 CELSR2 APOE KCNN2 CYB561 TEX51 GAA SCN5A MOB3B
Column: 12864_2025_11232_MOESM3_ESM.xlsx-GWAS-catalog_CHD-SNPs_uniq-Unnamed_16

Genes (219): GJA8 TMEM18 NUDT3 TAS1R2 LRRC30 UQCRHL USP3 PXMP4 TDRD15 MMP9 CETP STUM ERCC4 DEMA1 CRK PRSS36 NR3C1 GMDS GSDMB SMARCE1 KDM5B PSMC1 SPANXN4 CCDC136 CFL1 RGS6 EDNRA TICAM2 PLG KDM3A CLIC4 C5orf47 LDLR FSTL4 DCDC1 KLHL38 MAFB TP63 NOS1AP MLF1 HBEGF HMGCR CAVIN1 DMBT1 NUP210 MAD2L1 RPP25 RBBP6 PPP1CC CFL2 DHX36 HAND2 GUCY1B1 MEIOSIN BMAL1 DYM NPR3 KCNH5 PRRX1 METRN ITGB5 PSRC1 CDC27 ABCC10 PDE9A PMVK FAM76B EXD1 CTIF CH25H FLNC GJD2 NACA PCCB PRIM2 RTKN2 ADAMTS7 MYB SNRPC PECAM1 TNRC6A TMT1B SPATS2L IGF2BP1 HERPUD2 ZNF518B PITX3 APOC1 ERAP2 SOWAHD NCKIPSD HSD17B12 SLC22A25 CKB C9orf72 NME5 YWHAQ DCAF4L2 KCNK5 SCN10A FGF5 SGIP1 DYSF REC114 NFAT5 PROSER2 ALPK3 ZNF292 EYA4 FREM1 MEOX1 CAV1 NHLH2 SLC22A10 DDX56 ACTRT2 C20orf203 PCSK9 LFNG CELA3B CASTOR1 MAD1L1 POLR1A INPP5F CDC25A GNG11 HMGA1 C1orf185 HIVEP1 PRDM9 TREML2 ASAH1 TOMM7 SIPA1L1 KYAT3 NCOA7 ENPEP GBA3 CEP85L AKR1B10 PHLDA1 PCDH1 MYOT RXRG PITX1 WNT8A WAPL CUX2 ABHD16B SLC39A8 TWIST1 ARHGEF18 PITPNB USP12 CWF19L2 ASGR2 GJA1 LRIG3 SNRNP27 VGLL2 MORN1 PPIL1 C6orf132 UBE2D3 KCNE2 TBX5 SLC13A1 IRX4 CDK6 TAB2 FBRSL1 PHB1 BRAP AREL1 RAB3IP DCAF4 SIPA1L2 TBC1D21 SNRPD2 E4F1 LNPK CPEB4 NDUFA11 IRAK1BP1 ALDH2 ZNF438 CALCRL ANAPC10 TSC22D2 EPHA2 CGNL1 FLNB PCDH18 L3MBTL3 PLB1 FHIT ATP2A2 UBXN2B MC4R ARNT2 ADGRD2 ANXA2R BEST3 ASTN2 WNT3A RXFP2 MS4A13 CD109 RPUSD4 AGA DOCK9 MLLT3 STOX2 ITPR2 KCNK3 EIF4A3 CSK MYSM1 HES4
Column: 12864_2025_11232_MOESM3_ESM.xlsx-GWAS-catalog_CHD-SNPs_uniq-Unnamed_17

Genes (617): CLCNKA FBN2 AAGAB LMF1 SVEP1 PPM1H HBEGF IL38 PRRX1 EXOG ERI1 RORA SNTG2 MDGA1 AHDC1 BMP1 KCNMA1 SRRT SLC35F1 CELSR1 PCCA SYMPK DCUN1D5 MFSD1 ZFAND2A NKAIN4 IGF2BP1 PNPLA2 CXCL8 LHX3 SCAF1 INPP5B SEPTIN9 LHFPL3 LRP1B UNC5C KIAA1755 NEO1 SCN2B RNF207 ADRB1 ABCG8 FANCC PAK2 IGFBP1 PKP2 MEPE ZMIZ1 ZNF462 WNT2B ZFHX3 SYK PDE10A CALCR KCNS3 DOCK6 BMAL1 ZNF592 SSPN RBM20 IFT46 ACTR2 SMAD7 C1QTNF4 TFPI SRARP FN1 HFE CCR3 JCAD TIMD4 SH3PXD2A RFX4 GPM6A BEST3 C22orf31 ATL1 SHROOM3 INHBC GALR1 PRSS12 KALRN HEATR5B EPHA3 IFRD1 PKD1L3 CEP85L MITF HSD17B12 CABCOCO1 PLEKHG1 PDE11A SPEN CACNA1D KLF12 KCNN2 HECTD4 MYH7B LAMC3 APOE GUCY1A1 TCHP GCKR MYH7 WIPF1 LIMA1 SUN1 CDHR3 AVEN NCOR2 CRTC1 ADGRL3 N4BP2L2 RBFOX1 LDLR DPYSL2 BANP IFT38 STIM1 MYO18B DNAJC18 LRMDA KRT8 MYH6 BRAP RHOA CCDC148 SRGAP2C ALG9 ODAD2 SASH1 HLF NFIA ADGRD1 CFAP161 AOPEP CFL2 MBD5 NHERF2 CTSG AHR OAS3 KANK2 KDM2B AGT CNTN5 EYA4 MXD3 CCDC62 NPR1 PARVA ANGPTL4 NFKBIA FCHO1 CAV1 TANGO2 NEBL GRID2IP EHBP1 ABCF3 WNT8A CADPS2 DMAC2 AGO2 NMT1 PPP2R3A IL6 VPS33B MAML3 NAV2 INSR PRDM16 CPNE5 PHACTR1 TBX20 CA5A DLG2 AGBL4 ATXN2 KCNE1 PHLDB2 NFATC2 ZNF689 SMG6 PCSK9 TMEM132D SYNPO2L CCM2 SCN5A TDRKH RAB1A CDK6 FGD6 NFASC MAD1L1 CIT BANK1 HIVEP2 MXI1 NOS3 UBN1 ZC3HC1 NEURL1 TRIM5 OASL SLC38A3 LIN54 ZNF831 FBXO28 SMCHD1 CYTH1 KCNH2 GSDMB C1GALT1 GPSM1 ASAH1 APOLD1 COL6A3 BCAS3 P3H2 KCNIP1 CDH13 AKR1A1 SYT2 SCARB1 ACTN2 OR10AD1 FLT1 OTUD7A NPC1 PDZD2 MYO9B POLD1 MEX3C MRAS SOX6 DNAJC12 ZEB2 ARL15 UBASH3B MEI1 PDE1A HS1BP3 SPTBN5 PLXNC1 CDKN1A SRFBP1 ALPL NCALD FES SERPINH1 CEP68 ZNF268 IGF1R CORO2B NAT2 NAA38 NDUFA11 ZNF652 FHL5 CRAMP1 REXO1 CDKAL1 LIPI FRMD4A PREX1 ADK ANXA4 HSF2BP CAND2 KIF3C CD109 CMIP HIPK2 NME7 BICC1 PHIP CD46 LSP1 TMEM106B KCND3 BAHCC1 PID1 XPO7 WDR12 HCN4 SYT10 UHRF1 NDUFA12 TOMM40 CLCN6 CACNB4 CCDC63 ATP2B1 LCORL DCLK1 LRRC63 FAM13B MORF4L1 RPS6 IFITM2 RASGRF1 LRIG1 EBF1 ADARB2 PROM1 ADGRV1 MACROD1 DCLK2 FUT2 UBE4B DENND2B C1orf21 KCNN3 NRP1 ZFPM2 EBF2 KAZN ANTKMT BAG3 NUCKS1 KLHL3 THRB PGPEP1 EHBP1L1 CTNNA3 SPATS2L GMCL1 ENPEP MECOM SORBS1 EXT1 ZHX3 USP3 RXRG EDNRA SLC9B1 ZNF343 DPEP1 SLC7A1 FGF13 SLC38A12 VDR PLCG2 ZNF77 AP3D1 REST LIPA POLR2B HIBADH GLYAT MERTK IPO9 COX10 PCYT1A RGL3 KIF1B HERC1 DGKB MIA3 WDR7 CASZ1 NPNT MPRIP MLIP FOXP2 FILIP1 XXYLT1 SPOCK3 SERPINI1 FTO TCF21 GFRA2 SLC2A9 RPL3L VEPH1 CYP17A1 BPTF CAMK2D ALK MIMS1 PDLIM5 SLIT3 CSMD1 RGS10 PALMD CACNB2 MOB1B TMEM74 LHFPL2 SLC27A6 PTK2 WDR1 BICRA MYO1C CHDH RPL22 RHBDL2 PNMT GLYATL3 ZNF292 SLC22A3 RERE SLC15A3 BLTP3A GYPC UPF3A WWP2 SMAD3 DCBLD1 DCLRE1B PLCB1 PLPP3 CUX2 RAPGEF4 OPCML ARHGAP26 PPP1R12B PKHD1 PLCE1 OPRL1 TGFB1 DOCK7 ZDHHC18 NBEAL1 ADAMTSL1 FAF1 ABCG2 SOX5 HAND2 ACAD10 CUL4A PECAM1 ASXL3 TNS3 FBXO32 CCDC7 TMEM255B TUBA8 PAX2 TTN HRCT1 MYEOV SLC17A4 ARMH3 IL6R LPL PKD1 PRKCE FOXN3 ENSA GPC5 MYBPC3 MAPRE2 MACROD2 ALPK1 CUX1 NDST2 LAMB2 PRKD1 SWAP70 NCOA7 DAB2IP AXIN1 ARHGAP42 KCNJ4 GSKIP CMTM7 ZPBP2 HOXC4 SORCS3 FBRSL1 YTHDF3 CHRM2 PTCHD1 CREB5 ADH1B UBE2Q2 CPNE8 COL4A2 PLCB2 GNB4 DDX23 PITX2 PARP12 CDCA5 TBX5 GMPR HGFAC TERF2 DENND4C CCDC141 GNG11 MXD1 TMOD4 KDM1B PROCR POLR2A NOS1AP TNS1 PKD2L1 SOS2 ARHGAP10 TENM3 KPNA4 PPFIA4 ZCCHC7 EDARADD CCDC170 ZPR1 ABHD17C ATXN1 STN1 CYTH3 JPH2 GOSR2 ADO FNDC3B DPF3 MTHFR NOA1 ARHGAP15 NT5C2 SIRT1 INPP4B RIC8B CELSR2 YES1 HCFC2 CCDC92 STAG1 HIP1R ATG7 CSK PRKAG2 HHIPL1 GID4 PHF13 HSPA12A PAQR5 AKAP6 SLC39A8 C16orf95 CASQ2 MAGI3 FRMD4B PRKCA SCMH1 MCF2L NUBPL GLIS1 FLNC REEP3 NGB USP36 TBC1D19 NEDD4L TULP4 FGD5 GNA15 POM121C RAI1 KCNJ5 ARHGAP24 NDUFAF6 SHISA6 GJA5 SPTBN1 ERBB4 ADCY9 WRN ME3 HMCN2 MICU2 RPS2 GGCX ALDH1A2 RBPMS RUVBL1 LMX1A IQCJ-SCHIP1 PALM2AKAP2 EFCAB13 KLHDC8B RSPH6A WWOX NFATC1 ASIC2 ALDH2 PCM1 ANKS1B STRN SMARCA4 TSPAN14 PRDM6 APOB GIGYF2 PAPPA USP34 RGS6 CFDP1 PDILT MGAT4C LPA RASGEF1B SCN10A COL4A1 MYOCD JMJD1C GTF2I ITPR2 THADA KLHL29 UNC13D SPON1 INPP5A NAA25
Column: 12864_2025_11232_MOESM3_ESM.xlsx-GWAS-catalog_CHD-SNPs_uniq-Unnamed_18

Genes (312): KCNA5 SYNE2 LAMA2 SNTA1 VCL GNB2 TNNT2 UPP1 TGFBRAP1 AKAP9 ILK STK32B CAV3 ACADVL CRYAB TRAF7 BRAF CLIC2 DMD KCNE5 ELN DPH2 HCN4 CFAP53 CCN3 INTS8 PRDM6 BMP7 ARHGAP22 TSFM SGCD BAG3 FLNC TBX1 PRDM16 SOS1 KLF13 CIT BICD2 NKX2-5 MYL2 MYPN PIGL CCT7 VSX1 ACTC1 CHD7 TCTN3 SNAPC4 GCLC UBR5 MYBPC3 CALM1 MYOT MYH11 TCAP LAMA4 MYZAP ACTN2 NOS1AP CSRP3 RAF1 TLNRD1 PPP1R13L HRAS MKI67 RNF207 BAIAP3 TBX5 FOXF1 MYL4 WDR25 FHOD3 KCNQ1 PACS1 PKD1L2 PSEN2 ANK2 DOLK GAA SLC2A10 RALGAPA1 SCN5A TRHDE DPP6 MDN1 CTRL DSG2 GNAI2 JPH2 TANGO2 MYCN LTBP1 RBM20 TLL1 PTOV1 NKX2-6 ARVCF PKP2 NR5A2 ABCF1 RANGRF SMARCA4 ADRB1 GBA2 NEDD4L LDB3 LONP1 GUF1 MED13L NPPA COL1A1 CALR3 SHANK3 DCHS1 PSMA6 PTCH1 PLCB4 SCN10A F13A1 DIP2A KCNJ2 ROBO4 ROBO1 PI4KA TRPM4 NEXN SMAD6 SLMAP HK3 FOXP1 WDR26 HAND1 CACNB2 TRMU BMP2 NLRP13 DSG1 CTNNA3 SCN3B SLC2A5 KCNE1 SIDT1 HKDC1 MYBPHL KCNE2 ASXL3 NET1 NEBL AKAP8 LIG3 WWC2 MYH6 SIRT6 SGCA APOC3 NUP155 GNB5 CELSR1 LGALS2 CDH2 KCNJ5 TBX20 ERAP1 TNNI3 LRRC8E EMD MYLK4 SMAD2 LTA DNA2 LRP1 PDLIM3 ZNF862 TAX1BP3 POLRMT FBN2 GATA4 MYL3 ESR1 KCNH2 CALM3 GSK3A TMPO FBN1 ZNF341 ABCC9 TGFB3 GJA1 CREBBP EYA4 DTNA FSIP2 PROKR1 CACNA1S TTN EPHB4 FLII DZIP1 LAMP2 PDIA2 TDRD6 YME1L1 IRX4 TNFRSF6B TTR ANKRD1 GCLM PRSS12 RYR2 ITGB3 ELAC2 PTPN11 SGCB OLR1 AFF4 ELMOD2 TAB2 NRAP SCN4B CACNA1C PLEC FLNA DSC2 RYR1 ACVR1B RBFOX2 MESP1 HNRNPM TFAP2B UBR7 TNNI3K RIMS1 TAF1A MYLK SND1 SCN1B LRBA GJA5 LMNA ETV2 ABL1 GSK3B DSP ACE KCNE3 COL5A1 PRSS57 CASQ2 LRP8 MT-ATP6 PSEN1 REM1 CITED2 UBR4 NR1D2 LZTR1 FHL2 MIB1 SYK NLRX1 F7 CALM2 MYOM1 SNAPC5 GPD1L PRKAG2 ANKRD31 GDF1 KIF11 CD276 DES SGCG MYLK2 SCN2B PIK3CG TOP2A TXNRD2 SDC1 ZNF174 TECRL KCNJ8 IDH2 TNNC1 GATA6 SCN4A CASZ1 CACNA2D1 FKRP JUP TGFB2 SLC6A17 CRELD1 DGKD JAG1 TMEM43 FGF2 PLN ZFPM2 ALG10 TAFAZZIN ARL13B NRIP1 KCND3 USP19 PITX2 NOTCH1 KIF21B ATL3 MEF2A MYH7 TPM1
Column: 12864_2025_11232_MOESM4_ESM.xlsx-ClinVar_CHD-SNPs_uniq-Unnamed_9; 12864_2025_11232_MOESM4_ESM.xlsx-ClinVar_CHD-SNPs_uniq-Unnamed_10

Genes (464): WNT8A PAK2 SVEP1 SLC35F1 BANK1 KLHL3 RAB1A MORF4L1 CFL2 PCCA GMPR MFSD1 NFIA KCNIP1 RASGRF1 LIPA PDE10A RGS6 ARHGAP10 TMEM74 NKAIN4 NBEAL1 MXD3 GATA6 GOSR2 F7 NFASC ADARB2 CACNB2 AKAP6 LDLR DSP C1QTNF4 FUT2 CFAP161 CDK6 PHIP KANK2 VDR DGKB KCNQ1 ALK CRAMP1 ANXA4 PHLDB2 AKAP9 NUCKS1 PNPLA2 CEP85L ATXN1 RBM20 GYPC ZFAND2A KLHDC8B CLCNKA CASZ1 TERF2 CDHR3 SASH1 LCORL KIF1B DCUN1D5 PHF13 MACROD1 KCNE1 CUL4A SLMAP MXI1 GUCY1A1 ALPL MYL4 EXT1 JMJD1C BAHCC1 SOX5 BAG3 FRMD4A GSDMB OPRL1 FTO FAM13B GLYAT MTHFR SLC9B1 NKX2-5 PROM1 ARHGAP42 NPC1 DCLK1 HIBADH RERE FBRSL1 HCFC2 ZNF292 PTK2 LIPI KCND3 MYL2 ZNF343 HIPK2 SCN10A INPP5A TNS1 NCOR2 FLT1 UHRF1 ZFPM2 RIC8B IL6R GIGYF2 CACNA2D1 BLTP3A LRP1B GNB5 RUVBL1 MYEOV SLC2A9 MYH6 KCNH2 ABCG2 LHFPL3 SPTBN5 MERTK SRRT PIGL FBXO32 AP3D1 TXNRD2 AXIN1 SRFBP1 SCN4B DAB2IP PDLIM5 MAGI3 FHL2 C1GALT1 STRN PHACTR1 FAF1 MYPN WWP2 ANKRD1 ADAMTSL1 PKD1 PAX2 TTN GLIS1 GPSM1 RPL22 PPP2R3A DES POLR2A USP3 NOS1AP FES NFATC2 HIP1R GJA5 PREX1 CELSR1 KLF12 MRAS ANTKMT SHISA6 JUP MGAT4C TBX5 ACTN2 PKD1L3 ALDH1A2 CALCR REST RXRG CAND2 NCALD NDUFAF6 SMAD3 MAPRE2 FGD6 ABHD17C PLCB1 AGBL4 EPHA3 C2 CA5A CHRM2 LHX3 SEPTIN9 LMNA HERC1 EBF1 SERPINH1 CUX1 DCBLD1 ASXL3 GCLC BMP1 ZPBP2 TBC1D19 FN1 FBN2 NME7 PPP1R12B MICU2 KCNA5 IFT38 MYO1C XXYLT1 GPD1L JPH2 NAV2 RHOA KIF3C HOXC4 KPNA4 PALM2AKAP2 AKR1A1 PRKCA MYO9B DLG2 ZNF652 NOA1 SLC39A8 NAA38 CALM3 REEP3 CCDC63 LRIG1 ZNF831 FANCC TANGO2 ACTR2 DSC2 MYOCD ABCC9 NDST2 THADA CTSG CPNE5 ZNF462 GNA15 HS1BP3 IFT46 TMEM255B RSPH6A GCLM MCF2L LTA PRDM6 ATP2B1 CNTN5 ARHGAP26 IFITM2 SPON1 NPNT PLCE1 FOXP2 STIM1 REXO1 SMARCA4 ERBB4 GNB4 GPC5 GTF2I OAS3 PDLIM3 CFDP1 N4BP2L2 HSF2BP ABCG8 APOB TFAP2B ENPEP PKP2 JCAD GATA4 SHROOM3 PNMT KCNN3 SOX6 AOPEP SCN3B COL4A2 ALG9 USP36 ZFHX3 ME3 CORO2B PAQR5 CADPS2 THRB CACNA1C PPFIA4 HHIPL1 JAG1 KCNS3 DPF3 POM121C INSR LMF1 PITX2 NT5C2 PARP12 HEATR5B CACNA1D ZEB2 CD109 RHBDL2 AGO2 HGFAC ADGRD1 DPEP1 NFATC1 HCN4 FILIP1 KAZN PLXNC1 AHDC1 TMEM132D DCHS1 NDUFA11 ATG7 SORBS1 RBFOX1 YES1 MEPE UNC13D IGF1R NEO1 WNT2B HECTD4 RYR2 KCNJ4 EBF2 MITF TOMM40 TNNT2 GFRA2 PPM1H TGFB1 SLC38A3 TNNI3 FGD5 EXOG ANK2 RFLNA DENND2B GJA1 TMEM106B RAPGEF4 PRKAG2 KCNN2 PLEKHG1 LPA TRPM4 RBPMS FOXN3 CDCA5 ZMIZ1 DCLK2 IGF2BP1 RPL3L SCN5A SNTA1 ELN RASGEF1B ACTC1 SUN1 IL6 LIN54 HSD17B12 BCAS3 PRKCE ADCY9 LRMDA KLHL29 DCLRE1B GGCX VCL EDARADD SCARB1 FRMD4B MECOM CAV3 SCAF1 PLPP3 PARVA ACAD10 CREB5 UBN1 PRRX1 SLIT3 STN1 CDKN1A MACROD2 APOLD1 MYH7 MAD1L1 NCOA7 CMIP UBASH3B C1orf21 PRDM16 KDM2B SCN1B CYP17A1 SMG6 SLC7A1 MED13L CRELD1 CTNNA3 PDZD2 TSPAN14 SLC38A12 KIAA1755 TBX20 SH3PXD2A NOS3 KDM1B EHBP1 GRID2IP GPM6A PDILT DNAJC18 CLCN6 CEP68 KCNJ5 FHL5 XPO7 CMTM7 CPNE8 NEBL DENND4C CASQ2 ALPK1 COX10 CYTH1 SPATS2L BEST3 COL4A1 NEURL1 CUX2 ZDHHC18 SLC15A3 OPCML NEDD4L PALMD WDR1 CALM2 ATXN2 MIA3 SMAD7 DOCK7 NMT1 RAI1 CSK KCNE3 TDRKH CCDC141 BANP CAV1 DSG2 GCKR ABCF3
Column: 12864_2025_11232_MOESM5_ESM.xlsx-Sheet1-Unnamed_4

Genes (51): ANKRD1 CACNB2 TNNI3 MYL4 FHL2 MYL2 HCN4 SNTA1 CALM2 SCN3B GATA6 GPD1L SCN4B SLMAP ABCC9 AKAP9 GATA4 KCNQ1 PRKAG2 SCN1B PDLIM3 CALM3 RYR2 ACTC1 GCLC MYH6 JUP KCNA5 KCNH2 NKX2-5 CACNA2D1 ANK2 PKP2 CRELD1 SCN10A CACNA1C KCNE1 F7 LMNA JAG1 DCHS1 TNNT2 MED13L TXNRD2 KCNJ5 SCN5A NEBL CAV3 GJA5 RBM20 ELN
Column: 12864_2025_11232_MOESM6_ESM.xlsx-Sheet1-Unnamed_9; 12864_2025_11232_MOESM6_ESM.xlsx-Sheet1-Unnamed_10

Genes (455): NCOR2 APOB PDLIM5 PROM1 CUL4A TBX5 SMG6 PPP2R3A CREB5 ANXA4 TMEM132D WNT2B MAGI3 PRDM6 TMEM106B TBC1D19 LMNA BLTP3A COX10 SHROOM3 FHL5 IGF1R SVEP1 HOXC4 PAK2 KCNS3 SRFBP1 GCKR HERC1 REST KDM2B RASGRF1 LMF1 INPP5A MECOM MAD1L1 C2 SLMAP SLC38A12 TSPAN14 AOPEP NMT1 LHFPL3 FANCC SPTBN5 MCF2L RERE MIA3 MYPN CACNA1C GYPC USP3 PITX2 PHIP AKAP9 CMTM7 BANP ENPEP MYH6 DCLK1 SLC35F1 HEATR5B CTSG SNTA1 TXNRD2 FRMD4B CHRM2 CDCA5 SH3PXD2A GSDMB NAV2 POLR2A CYP17A1 CDHR3 VDR RAI1 HSD17B12 SRRT FBRSL1 CFDP1 GPSM1 WDR1 WWP2 PPM1H PTK2 TNS1 ATP2B1 CFAP161 SCN4B DGKB CAV1 NKAIN4 NOS3 TOMM40 NME7 HS1BP3 IL6 ZNF292 ABCG8 CCDC141 PLPP3 KLHL29 PPP1R12B CAND2 NDST2 AHDC1 NDUFA11 NUCKS1 SLC15A3 GGCX SUN1 NDUFAF6 LTA UNC13D NEO1 LIPA RASGEF1B ZPBP2 ZNF831 THRB SERPINH1 MRAS KCNE3 CALM2 HSF2BP PNPLA2 REEP3 GATA6 KAZN PLCB1 CA5A PARP12 XXYLT1 MGAT4C ZNF462 CPNE5 CD109 EHBP1 DSG2 CALCR NOS1AP SEPTIN9 GOSR2 NEDD4L CLCN6 AGBL4 GJA5 CEP85L RGS6 PREX1 MYO1C CUX1 EDARADD ARHGAP26 FBXO32 ABCF3 PAQR5 MYOCD TBX20 PRKCA BAG3 ABCC9 LCORL CSK PHF13 HGFAC IGF2BP1 TMEM74 CACNA1D ERBB4 CPNE8 CNTN5 IFT46 IFITM2 DPEP1 GFRA2 KCNE1 ALPK1 N4BP2L2 KCNA5 SLC9B1 NAA38 PRRX1 RFLNA NOA1 INSR NFATC2 COL4A1 NEURL1 NPC1 ADAMTSL1 PLEKHG1 SASH1 ACAD10 SOX5 SMAD7 ACTR2 KLHDC8B MED13L RBFOX1 SOX6 LRP1B FGD5 TANGO2 BCAS3 GIGYF2 MACROD1 DCUN1D5 MYEOV CASQ2 RSPH6A IFT38 ALG9 MACROD2 ACTC1 NPNT GJA1 FOXP2 SLC39A8 KCNN3 PPFIA4 FRMD4A C1GALT1 SORBS1 CAV3 RBPMS KCNJ4 MAPRE2 EBF2 ALPL AXIN1 SHISA6 DCLK2 KDM1B TDRKH MITF ATXN2 CFL2 JMJD1C EXOG PALM2AKAP2 ADCY9 LRMDA DAB2IP PDZD2 FBN2 ZEB2 TRPM4 GRID2IP DES JAG1 DLG2 LRIG1 PHACTR1 PLCE1 GNB5 ACTN2 CUX2 PDILT SCN5A DOCK7 MYO9B HIPK2 NFASC HHIPL1 KCNQ1 CORO2B FILIP1 XPO7 RHOA STIM1 CADPS2 KLF12 OPCML AGO2 CLCNKA ARHGAP10 BANK1 KCNN2 STN1 UHRF1 PHLDB2 GPM6A CACNA2D1 ZMIZ1 TGFB1 CMIP SCAF1 YES1 HCN4 NFATC1 ALK LIN54 HIP1R PNMT CDK6 CELSR1 KIAA1755 JUP GLIS1 DSP LDLR RBM20 TMEM255B PRDM16 CTNNA3 DENND4C SLIT3 HIBADH FOXN3 TNNI3 ELN UBASH3B NFIA DNAJC18 NCALD CASZ1 ADARB2 GTF2I PAX2 LHX3 EPHA3 MTHFR PRKAG2 NCOA7 CYTH1 APOLD1 NBEAL1 ME3 FUT2 REXO1 JCAD RAPGEF4 KPNA4 PDLIM3 C1QTNF4 DCLRE1B PKP2 GATA4 RHBDL2 TTN IL6R PARVA SMAD3 GNB4 DSC2 FHL2 USP36 ZFPM2 KANK2 SLC38A3 KCNIP1 MEPE MYH7 ZNF343 NEBL UBN1 OPRL1 CRAMP1 FAF1 STRN SCN1B BEST3 WNT8A FES BAHCC1 MFSD1 LIPI MXI1 SMARCA4 KIF1B MYL4 ASXL3 MERTK ATXN1 C1orf21 ATG7 PDE10A PCCA SLC2A9 AKR1A1 ADGRD1 AKAP6 GCLM GLYAT FAM13B KCND3 POM121C FGD6 LPA RIC8B ABCG2 PRKCE CACNB2 GUCY1A1 SCN10A SCARB1 TFAP2B RUVBL1 BMP1 NT5C2 RPL22 TERF2 EXT1 FTO SPATS2L VCL RXRG MORF4L1 RYR2 SPON1 HECTD4 ANK2 FLT1 CDKN1A GPC5 CALM3 PALMD MXD3 ANTKMT RAB1A ZFAND2A KLHL3 THADA ZFHX3 ARHGAP42 MICU2 CCDC63 DPF3 KCNH2 JPH2 CEP68 ZDHHC18 EBF1 OAS3 CRELD1 PIGL KCNJ5 AP3D1 ZNF652 PKD1 SLC7A1 PLXNC1 GMPR DCBLD1 KIF3C ALDH1A2 PKD1L3 FN1 HCFC2 COL4A2 GNA15 RPL3L ABHD17C DENND2B
Column: 12864_2025_11232_MOESM7_ESM.xlsx-Sheet1-Unnamed_4

Genes (129): TGIF2LX ZIC4 SP5 USF2 ZNF574 ZNF324 CEBPG ZNF257 ZNF740 TCF4 ZBTB14 MNT E2F6 IKZF1 ONECUT1 TFAP2C ZNF816 KLF15 ESRRA GRHL2 ZNF384 ZNF530 THAP1 PLAGL2 ZKSCAN3 EBF1 TFAP2A ZNF148 ZNF214 TGIF2LY EGR1 TGIF2 ZNF354A SP4 ZFP14 PKNOX1 MYC NFIX KLF5 KLF9 ZEB1 ZNF263 GABPA KLF7 SCRT1 JDP2 ZNF460 ZNF701 KLF4 KLF10 BCL6 TCFL5 CREB3L4 KLF6 MAZ CTCF ZNF320 ZNF454 SP3 EHF ZNF707 KLF11 CTCFL MAX EBF3 ZNF768 KLF12 ESR1 SP2 ZKSCAN5 ELF1 MZF1 PRDM9 TEAD1 ZBTB12 ZBTB18 MEIS1 ZNF610 ZNF675 IRF7 ZBTB6 ZNF189 ATF3 SPIB NFIC THRB PLAG1 NFYB ZNF8 ZNF93 ZNF135 ONECUT3 ETV1 JUNB PATZ1 NR2C2 ZNF281 KLF17 NR5A1 KLF2 TEAD4 ZNF684 PKNOX2 ZNF692 MYOG TFAP2B THRA SP8 GATA4 ASCL1 ZNF382 ZNF331 PRDM1 KLF14 TGIF1 KLF16 FERD3L ESR2 IRF9 SP9 TEAD2 SP1 RREB1 KLF1 ELF3 NFIB NKX2-2 REST NR2F1
Column: 12864_2025_11232_MOESM10_ESM.xlsx-Sheet1-Unnamed_1

Genes (40): CASQ2 CEP68 GATA4 GNB4 CSK ZMIZ1 RPL3L FAM13B MIA3 PAQR5 ARHGAP42 KDM1B FES NPC1 PNMT KCNJ5 NOS3 IL6 SPTBN5 DNAJC18 TDRKH PRKCA DAB2IP MYH6 CDK6 CYP17A1 MRAS CACNA1C MYO9B FILIP1 MAPT SCN5A ACTN2 PPFIA4 UBN1 CFAP161 CDHR3 OPRL1 RSPH6A POM121C
Column: 12864_2025_11232_MOESM13_ESM.xlsx-Sheet1-Unnamed_5

Paper: PMC11749323
